Source: Rummagene, which extracts columns of genes from supplementary tables. Genes are given as human symbols even where the study used another organism, and not in the table's order.

Genes (806): ABCA1, ABCB1, ABCC4, ABCG1, ABHD17C, ABHD3, ABR, ABTB3, ACSL4, ACSM3, ACTB, ACTG1, ACTN1, ADAM28, ADGRE2, ADGRE5, AFF3, AHCYL2, AHNAK, AHR, AKAP12, AKAP13, AKR1C3, ALCAM, ALOX5AP, AMMECR1, ANGPT1, ANGPT2, ANKH, ANP32E, ANTXR2, ANXA1, ANXA2, AOAH, APOLD1, APP, AREG, ARHGAP10, ARHGAP11A, ARHGAP11B, ARHGAP25, ARHGAP26, ARHGAP32, ARID5B, ARL15, ARL4C, ARL6IP1, ARPP21, ASAP1, ATAD2, ATAD5, ATF3, ATF7IP2, ATP10A, ATP10D, ATP11A, ATP2B1, ATP2C1, ATP5IF1, ATP5MC1, ATP5MC3, ATP8B4, AUTS2, BAALC, BACH2, BAHCC1, BANK1, BARD1, BASP1, BBS9, BCAR3, BCL2, BID, BLK, BLM, BLNK, BMP2K, BOLA3, BRCA1, BRCA2, BRIP1, BTG2, C12orf75, C1QBP, C1QTNF4, CACNB2, CACYBP, CALM2, CALN1, CALR, CAMK1D, CAMK2D, CAMKMT, CARD11, CASK, CAST, CAT, CCDC112, CCDC200, CCDC50, CCDC7, CCND3, CCSER1, CCT5, CCT6A, CD22, CD24, CD44, CD48, CD52, CD63, CD69, CD74, CD79A, CD79B, CD83, CD96, CDC42BPA, CDCA4, CDH2, CDK4, CDKN2D, CDR2, CDT1, CELF2, CENPE, CENPF, CENPH, CENPK, CENPN, CENPP, CENPU, CENPW, CENPX, CEP112, CEP126, CEP128, CEP152, CHAF1A, CHEK1, CHST11, CIITA, CIP2A, CITED2, CITED4, CKS1B, CKS2, CLEC11A, CLSPN, CLSTN2, CMTM8, COBLL1, COL24A1, COL5A1, CORO1A, CPPED1, CPQ, CRACD, CRADD, CREB5, CRIM1, CRIP1, CRPPA, CRYBG1, CSF3R, CSGALNACT1, CSKMT, CST3, CTDSPL, CTNNAL1, CTNNBL1, CUBN, CXCR4, CYBA, CYGB, CYRIA, CYTH3, CYTH4, CYTL1, DAAM1, DAB1, DACH1, DAD1, DAPP1, DDI2, DDIT4, DENND1A, DGKD, DGKH, DHFR, DHRS3, DIAPH2, DIAPH3, DISC1, DISP1, DLG2, DNA2, DNAJC9, DNM3, DNMT1, DNPH1, DNTT, DOCK1, DOCK10, DOCK3, DOCK5, DPH6, DST, DTL, DTWD2, DTYMK, DUSP1, DUSP6, DUT, DYNLL1, E2F1, EBF1, EEF1B2, EEPD1, EIF3A, EIF5A, ELL2, ELMO1, ELOVL6, ELP4, EMILIN2, EMP1, EMP3, ENPP2, EPB41L2, EPB41L3, EPSTI1, ERG, ESR1, ETV3, ETV6, EXOC6B, FABP5, FAM107B, FAM111B, FAM13A, FANCA, FANCC, FANCD2, FANCI, FBXL13, FBXL20, FBXW7, FCHSD2, FEN1, FER, FERMT3, FGF13, FGFR1, FHIT, FHL1, FKBP4, FLT3, FNDC3B, FOS, FOSB, FOXO1, FRY, FTH1, FXN, FYB1, GADD45A, GADD45B, GALNT14, GALNT3, GAPDH, GAS7, GCNT2, GINS2, GLRX, GLRX5, GLUL, GMNN, GNAI1, GNG11, GNG2, GNG7, GPHN, GPR137C, GPR155, GPRIN3, GRAMD1B, GRB10, GRK3, GRK5, GSN, GSTP1, GYPC, H1-0, H1-10, H1-2, H1-3, H1-4, H2AC20, H2AC6, H2AZ1, H3-3B, H3C4, H4C3, HBB, HCST, HDAC9, HEBP1, HELLS, HERPUD1, HGF, HHIP, HIP1, HIVEP3, HLA-DPA1, HLA-DPB1, HLA-DQA1, HLA-DQB1, HLA-DRA, HLA-DRB1, HLTF, HMGA1, HMGB1, HMGB2, HMGN2, HNRNPA2B1, HNRNPAB, HOPX, HSP90AA1, HSP90AB1, HSP90B1, HSPA5, HSPA8, HSPD1, HSPE1, HSPH1, ID2, IER2, IFI27, IFI6, IFIT2, IFIT3, IFITM3, IGF2R, IGFBP2, IGFBP7, IGLL1, IL12RB2, IL1RAP, IL7R, IMMP2L, INPP4B, IRF1, IRF8, ISG15, ISOC2, ITGA9, ITGAL, ITGB2, ITM2C, ITPR2, ITSN1, JCHAIN, JUN, JUNB, KAZN, KCNQ5, KHDRBS2, KIAA0825, KIAA1328, KIAA1958, KIF20B, KIT, KLF2, KLF6, KNL1, KSR1, KYNU, L3MBTL4, LCN6, LCP1, LDHA, LDLRAD4, LEF1, LEPR, LGALS1, LGMN, LHFPL6, LIG1, LITAF, LMNB1, LMO4, LPCAT3, LRFN2, LRMDA, LRRC26, LRRC75A, LRRC8C, LSP1, LST1, LTB, LXN, LY86, LYAR, LYN, MACC1, MAD2L1, MAK, MALRD1, MALT1, MAML2, MAN1A1, MANF, MAP2K1, MAP2K2, MAP3K8, MARCHF3, MARCKS, MARCKSL1, MAST4, MASTL, MBOAT2, MCL1, MCM3, MCM4, MCM5, MCM6, MCM7, MCTP1, MCTP2, MDFIC, MDK, MDM2, MED12L, MEF2A, MEF2C, MEIS1, MICOS10, MIF, MKI67, MLLT3, MME, MMRN1, MMS22L, MOB1B, MPC2, MPO, MPP7, MPST, MRPL12, MRPS34, MS4A1, MT-CO2, MT-CO3, MT-ND5, MT2A, MTHFD1L, MTSS1, MXD3, MYADM, MYBL2, MYC, MYLK, MYO1D, MZB1, NAA38, NAALADL2, NAMPT, NASP, NAV1, NBEA, NCALD, NCAPG2, NDC1, NDC80, NDUFS5, NEDD9, NEGR1, NEIL1, NFIL3, NFKB1, NFKBIA, NFKBIZ, NHSL1, NIBAN1, NIBAN3, NKAIN2, NKG7, NME1, NME4, NOP10, NOS1AP, NPDC1, NPY, NUCKS1, NUCLEOLIN, NUSAP1, ODC1, ORC6, OSBPL3, OTULINL, P2RY14, P2RY8, PA2G4, PAG1, PALD1, PALM2AKAP2, PAM, PARD3, PARP8, PAX5, PCLAF, PCNA, PDE3B, PDE4B, PDE4D, PDE5A, PDE7A, PDE9A, PDIA6, PDLIM1, PDLIM5, PDZD8, PEAK1, PECAM1, PFN1, PHGDH, PHLDB2, PHTF1, PIK3AP1, PIK3CD, PIK3R1, PIK3R5, PIP4K2A, PITPNC1, PKIA, PKM, PLAC8, PLAGL1, PLCB1, PLCB4, PLEK, PLIN2, PLXDC2, PMAIP1, POLA1, POLE, POLE2, POLQ, POLR2L, POU2AF1, PPIA, PPIF, PPM1L, PPP1R12B, PPP1R16B, PRAG1, PRAM1, PRC1, PRDX1, PRDX2, PRELID1, PRIM2, PRKAR2B, PRKCB, PRKCE, PRKDC, PRKN, PROM1, PRR16, PRSS57, PSD3, PSTPIP2, PTK2, PTMA, PTMS, PTPRD, PTPRE, PTPRK, PTTG1, PUDP, PXDN, QTMAN, RAB11FIP1, RAB27B, RAB31, RAD51AP1, RAD51B, RAG1, RAN, RANBP1, RANBP17, RAP1GAP2, RAPGEF1, RAPGEF5, RASA3, RBL1, RBM47, RBPMS, RCAN3, RCSD1, RETREG1, REXO2, RFX2, RFX3, RHOB, RIF1, RNF130, RNF220, RNLS, RPL22L1, RPS6KA2, RPS6KA5, RRM1, RTTN, RUNX2, RUNX3, S100A10, S100A4, S100A6, S100Z, SAE1, SAMD4A, SAMHD1, SAMSN1, SAT1, SBF2, SCD5, SCML4, SCN3A, SCPEP1, SDF2L1, SDK2, SEC24D, SELL, SEMA4D, SEMA6A, SERPINB1, SERPINB9, SERPINE2, SFMBT1, SFMBT2, SGPP1, SH3BGRL3, SH3BP5, SH3RF3, SHCBP1, SIPA1L1, SLC12A6, SLC15A4, SLC2A13, SLC2A3, SLC2A5, SLC38A1, SLC39A11, SLC39A8, SLC43A2, SLC44A1, SLC66A2, SLC7A5, SLC8A1, SLC9A9, SLCO3A1, SLCO5A1, SMC1A, SMC2, SMC4, SMIM14, SMIM24, SMYD3, SNCA, SNRPG, SNTB1, SNX25, SOD1, SORL1, SOS1, SOX4, SPECC1, SPI1, SPINK2, SPNS3, SPON1, SPRED1, SPRED2, SRGN, SRM, SSX2IP, ST3GAL6, STARD9, STAT1, STAT4, STK32B, STK33, STMN1, STS, STXBP5, SUCLG2, SUMF1, SUPT16H, SUPT3H, SVIL, SYNGR1, TACC3, TAF4B, TAFA2, TANC2, TBC1D32, TCF4, TCF7L2, TENT5A, TESC, TEX14, TFDP1, TFPI, TFRC, TGFB1, TGFBR2, TIAM1, TIGAR, TIMP1, TIPARP, TLE4, TMEM117, TMEM131L, TMEM141, TMEM14B, TMEM14C, TMEM164, TMPO, TMSB10, TMSB4X, TNF, TNFAIP3, TNFAIP8, TNFRSF21, TNFSF13B, TNIK, TOMM40, TOX, TPI1, TPK1, TPM2, TPM4, TRERF1, TRIM2, TRIM24, TSC22D3, TSPAN14, TSPOAP1, TTC27, TTC7A, TTN, TUBA1A, TUBA1B, TUBA1C, TUBA4A, TUBB, TUBB4B, TUBB6, TXNIP, TYMS, UBAC1, UBASH3B, UBE2E2, UBE2S, UGCG, UHRF1, UNG, UROD, UST, VASH2, VASP, VCL, VIM, VPREB1, VPREB3, VWDE, WDFY3, WDHD1, WDR49, WDR76, WNT9A, WRN, WWOX, XKR6, XRCC2, YBX1, ZBTB20, ZC3H12B, ZC4H2, ZCCHC7, ZEB1, ZEB2, ZFP36, ZFP36L1, ZFP36L2, ZGRF1, ZHX3, ZMYND8, ZNF331, ZNF367, ZNF438, ZNF704, ZNF804A, ZSWIM5
Column: 41588_2026_2751_MOESM4_ESM.xlsx-Table_S23_-_DEAProB_IFNa_Active-Supplementary_Table_23_Differential_Gene_Expression_Analysis_-_IFNa-treated_MUT_vs_IFNa-treated_WT

Genes (987): ABCA1, ABCB1, ABCC4, ABCC5, ABCG1, ABHD3, ABR, ABTB3, ACSL4, ACSM3, ACTB, ACTG1, ACTN1, ADAM28, ADAMTS6, ADARB1, ADGRB3, ADGRE2, ADGRE5, ADGRG5, ADGRG6, AFF3, AHCYL2, AHNAK, AHR, AIG1, AKAP13, AKAP19, AKAP6, AKR1C3, ALCAM, ALDH1A1, ALDH2, AMMECR1, ANGPT1, ANGPT2, ANK3, ANKH, ANKRD6, ANP32E, ANTXR2, ANXA1, ANXA2, AOAH, APBA2, APBB2, APOLD1, APP, AR, AREG, ARHGAP10, ARHGAP11A, ARHGAP11B, ARHGAP21, ARHGAP25, ARHGAP26, ARHGAP31, ARHGAP32, ARID5B, ARL15, ARL6IP1, ASAP1, ATAD2, ATAD5, ATF3, ATF7IP2, ATP10A, ATP10D, ATP11A, ATP2B1, ATP2C1, ATP5IF1, ATP5MC1, ATP5MC3, ATP8B4, AUTS2, AVP, AXL, BAALC, BACH2, BAHCC1, BANK1, BARD1, BASP1, BBS9, BCAR3, BCL2, BEX1, BHLHE40, BID, BLM, BLVRB, BMP2K, BMPR1B, BOLA3, BRCA1, BRCA2, BRIP1, BTG2, BUB1B, C12orf75, C1QBP, C1QTNF4, CA3, CABLES1, CACNA1D, CACNB2, CACYBP, CALCRL, CALM2, CALN1, CALR, CAMK1D, CAMKMT, CARD11, CARMIL1, CASK, CAST, CAT, CAVIN2, CCDC112, CCDC200, CCDC50, CCDC7, CCND3, CCSER1, CCT5, CCT6A, CD44, CD48, CD52, CD63, CD69, CD74, CD79B, CD83, CD9, CDC42BPA, CDC42BPB, CDCA4, CDH2, CDK4, CDKN1C, CDKN2D, CDR2, CDT1, CEBPB, CELF2, CEMIP, CENPE, CENPF, CENPH, CENPK, CENPN, CENPP, CENPU, CENPW, CENPX, CEP112, CEP126, CEP128, CEP152, CHAF1A, CHEK1, CHRM3, CHST11, CIITA, CIP2A, CITED2, CITED4, CKB, CKS1B, CKS2, CLDN10, CLEC11A, CLEC7A, CLSPN, CLU, CMTM8, CNKSR3, CNTNAP2, COBLL1, COL24A1, COL5A1, CORO1A, COTL1, CPA3, CPED1, CPPED1, CPQ, CPVL, CRACD, CRADD, CREB5, CRHBP, CRIM1, CRIP1, CRPPA, CRYBG1, CSF3R, CSKMT, CST3, CST7, CTDSPL, CTNNAL1, CTNNBL1, CTSZ, CUBN, CXCL2, CXCL8, CXCR4, CYB5D2, CYBA, CYP7B1, CYRIA, CYTH3, CYTH4, CYTL1, DAAM1, DAB1, DACH1, DAD1, DAPP1, DDIT4, DENND1A, DEPTOR, DGKD, DGKH, DHFR, DIAPH2, DIAPH3, DISC1, DLC1, DLG2, DNAH14, DNAJC6, DNAJC9, DNM3, DNMT1, DNPH1, DOCK1, DOCK10, DOCK3, DOCK4, DOCK5, DOK6, DPH6, DPP10, DPYSL3, DSCC1, DST, DTL, DTWD2, DTYMK, DUSP1, DUSP2, DUSP6, DUT, DYNC1I1, DYNC2H1, DYNLL1, EBF1, EBF4, EEF1B2, EEPD1, EGFL6, EGR1, EIF3A, EIF5A, ELL2, ELMO1, ELN, ELOVL6, ELOVL7, ELP4, EMCN, EMILIN2, EMP1, EMP3, ENPP2, EPB41L2, EPB41L3, EPSTI1, EREG, ERG, ESR1, ETV3, ETV6, EVI5, EXOC6B, EXT1, FAAH2, FABP5, FAM107B, FAM13A, FANCA, FANCC, FANCD2, FANCI, FBXL13, FBXL20, FBXW7, FCER1G, FCGRT, FCHSD2, FECH, FEN1, FER, FERMT3, FGD4, FGFR1, FHIT, FHL1, FIGN, FKBP4, FLT3, FNDC3B, FOS, FOSB, FOSL1, FOSL2, FOXO1, FREM1, FRY, FTH1, FXN, GADD45A, GADD45B, GALNT14, GALNT3, GALNTL6, GAPDH, GAS2, GAS7, GATA2, GCNT2, GLRX, GLRX5, GLUL, GMNN, GMPR, GNAI1, GNG11, GNG2, GNG7, GP1BB, GPAT3, GPC5, GPC6, GPHN, GRAMD1B, GRB10, GRK3, GRK5, GSN, GSTP1, GYPC, H1-0, H1-10, H1-2, H1-3, H1-4, H1-5, H2AC11, H2AC12, H2AC16, H2AC17, H2AC20, H2AC6, H2AX, H2AZ1, H2BC11, H3-3B, H3C4, H4C3, HBB, HCST, HDAC9, HDX, HEBP1, HELLS, HEMGN, HERPUD1, HES1, HFM1, HGF, HIP1, HIVEP3, HLA-DPA1, HLA-DPB1, HLA-DQA1, HLA-DQB1, HLA-DRA, HLA-DRB1, HLF, HLTF, HMGA1, HMGB1, HMGB2, HMGN2, HMGN5, HNRNPA2B1, HNRNPAB, HNRNPLL, HOPX, HPGD, HPGDS, HSP90AA1, HSP90AB1, HSP90B1, HSPA5, HSPA8, HSPD1, HSPE1, HSPH1, ID1, ID2, ID3, IER2, IER3, IFI6, IFIT1, IFIT2, IFIT3, IFITM3, IGF2R, IGFBP7, IGLL1, IKZF2, IL12RB2, IL1B, IL1RAP, IL2RA, IL7, IMMP2L, INPP4B, IQCJ-SCHIP1, IRF1, ISG15, ISOC2, ITGA2, ITGA9, ITGAL, ITGB2, ITGB8, ITM2C, ITPR2, JAM3, JAML, JUN, JUNB, KCNH8, KCNQ5, KCNT2, KHDRBS2, KIAA0825, KIAA1328, KIAA1958, KIF11, KIF14, KIF20B, KIT, KLF2, KLF6, KLHL13, KNL1, KSR1, KYNU, L3MBTL4, LAMA2, LCP1, LDHA, LDLRAD4, LEPR, LGALS1, LHFPL6, LIG1, LIMCH1, LITAF, LMNA, LMNB1, LMO4, LPCAT3, LRIG1, LRMDA, LRRC4C, LRRC75A, LRRC8C, LSP1, LST1, LTB, LXN, LYAR, LYN, LYZ, MACC1, MAD2L1, MAFF, MAGI2, MAK, MALRD1, MALT1, MAMDC2, MAML2, MAN1A1, MANF, MAP2K1, MAP2K2, MAP3K8, MARCHF3, MARCKS, MARCKSL1, MAST4, MASTL, MBOAT2, MCL1, MCM3, MCM4, MCM5, MCM6, MCM7, MCOLN2, MCTP1, MCTP2, MDFIC, MDK, MDM2, ME1, MECOM, MED12L, MEF2A, MEF2C, MEI4, MEIS1, MGST1, MICOS10, MIF, MIMS2, MIPOL1, MLF1, MLLT3, MMRN1, MMS22L, MOB1B, MOK, MPC2, MPO, MPP7, MPST, MRPL12, MRPS34, MT-CO2, MT-CO3, MT-ND5, MT1X, MT2A, MTHFD1L, MYADM, MYCN, MYH10, MYO1D, MYO1E, MYO1F, MZB1, NAA38, NAALADL2, NAMPT, NASP, NAV1, NBEA, NCALD, NCAPG2, NDC1, NDC80, NDUFS5, NEDD4L, NEGR1, NEK11, NFIA, NFIB, NFIL3, NFKB1, NFKBIA, NFKBIZ, NHSL1, NIBAN1, NKAIN2, NKG7, NLGN1, NME1, NME4, NMNAT3, NOP10, NOS1AP, NPDC1, NPW, NR4A1, NR4A2, NR4A3, NRGN, NRXN3, NUCKS1, NUCLEOLIN, NUSAP1, OASL, OAT, ODC1, OPHN1, ORC6, OSBPL3, OTUD7A, OTULINL, P2RY14, P2RY8, PA2G4, PALD1, PALM2AKAP2, PAM, PARD3, PARD3B, PARP8, PBX1, PCBP3, PCDH9, PCED1B, PCLAF, PCLO, PCNA, PCSK5, PDE3A, PDE4B, PDE4D, PDE5A, PDE7A, PDGFD, PDIA6, PDLIM1, PDLIM5, PDZD2, PDZD8, PDZRN4, PEAK1, PECAM1, PFN1, PHGDH, PHLDB2, PHTF1, PIEZO2, PIK3AP1, PIK3CD, PIK3R1, PIK3R5, PIP4K2A, PIP5K1B, PITPNC1, PKIA, PKM, PLAC8, PLAGL1, PLAUR, PLCB1, PLCB4, PLEK, PLIN2, PLXDC2, PMAIP1, POLA1, POLE, POLE2, POLQ, POLR2L, POU2F2, PPIA, PPIF, PPM1H, PPM1L, PPP1R12B, PPP1R16B, PPP1R9A, PPP2R2B, PPP2R3A, PRAM1, PRC1, PRDM16, PRDX1, PRDX2, PRELID1, PREX2, PRIM2, PRKAR2B, PRKCA, PRKCB, PRKCE, PRKDC, PRKG1, PRKG2, PRKN, PROM1, PRR11, PRR16, PRSS57, PRTFDC1, PSD3, PSTPIP2, PTGS2, PTH2R, PTK2, PTMA, PTMS, PTPN14, PTPRD, PTPRE, PTPRK, PTPRM, PTTG1, QTMAN, RAB11FIP1, RAB27B, RAB31, RAB32, RAD51AP1, RAD51B, RAN, RANBP1, RANBP17, RAP1GAP2, RAPGEF1, RASA3, RASAL2, RASSF8, RBL1, RBPMS, RCAN3, RCSD1, REXO2, RFX2, RFX3, RGCC, RGS1, RGS18, RHEX, RHOB, RIF1, RIN2, RIPOR3, RNF130, RNF150, RNF220, RNLS, ROBO1, RORA, RPL22L1, RPS6KA2, RPS6KA5, RRM1, RTN2, RTTN, RUNX2, RUNX3, RXFP1, RYR3, S100A10, S100A11, S100A16, S100A4, S100A6, S100Z, SAE1, SAMD12, SAMD4A, SAMHD1, SAMSN1, SAT1, SBF2, SCD5, SCGB2B2, SCML4, SDF2L1, SEC24D, SEL1L3, SELL, SELP, SEMA3C, SEMA4D, SERPINB1, SERPINB8, SERPINB9, SERPINE2, SETBP1, SFMBT2, SGCZ, SGIP1, SGPP1, SH3BGRL3, SH3BP5, SH3GL3, SHCBP1, SHROOM4, SIPA1L1, SKAP1, SKI, SLA, SLC12A6, SLC15A4, SLC22A15, SLC24A3, SLC2A13, SLC2A3, SLC2A5, SLC35F3, SLC38A1, SLC39A11, SLC39A8, SLC40A1, SLC43A2, SLC44A1, SLC66A2, SLC7A5, SLC8A3, SLC9A9, SLCO3A1, SLCO5A1, SMC1A, SMC2, SMC4, SMIM14, SMIM24, SMYD3, SNCA, SNED1, SNRPG, SNTB1, SOCS3, SOD1, SORBS1, SORL1, SOS1, SOX4, SPECC1, SPI1, SPINK2, SPIRE1, SPNS3, SPOCK3, SPRED1, SPRED2, SPSB1, SRGAP1, SRGN, SRM, SSX2IP, ST3GAL6, ST6GALNAC3, ST8SIA6, STARD9, STAT1, STAT4, STIL, STK32B, STK33, STMN1, STON2, STOX2, STPG2, STXBP5, SUMF1, SUPT16H, SUPT3H, SVIL, SYNE2, SYNGR1, SYTL3, TACC3, TAF4B, TAFA2, TAMALIN, TANC1, TANC2, TBC1D32, TCEAL2, TCF4, TCF7L2, TENT5A, TEX14, TFDP1, TFPI, TFRC, TGFB1, TGFBR2, THRB, TIGAR, TIMP1, TIMP3, TIPARP, TLE4, TMEM117, TMEM131L, TMEM141, TMEM14B, TMEM14C, TMEM163, TMEM164, TMPO, TMSB10, TMSB4X, TMTC2, TNFAIP3, TNFAIP8, TNFRSF21, TNFSF13B, TNIK, TOMM40, TOX, TPI1, TPK1, TPM1, TPM4, TPST1, TPX2, TRERF1, TRHDE, TRIM2, TRIM24, TSC22D3, TSPAN14, TSPAN5, TTC27, TTC28, TTC7A, TTLL7, TTN, TUBA1A, TUBA1B, TUBA1C, TUBB, TUBB4B, TUBB6, TXK, TXNIP, TYMS, TYROBP, UBAC1, UBASH3B, UBE2E2, UBE2S, UGGT2, UNG, UROD, UST, VASP, VCL, VIM, VWDE, VWF, WDFY3, WDHD1, WDR49, WDR76, WIPF3, WRN, WT1, WWC2, WWOX, XIRP2, XKR6, YBX1, ZBTB16, ZBTB20, ZC3H12B, ZC4H2, ZCCHC7, ZEB1, ZEB2, ZFP36, ZFP36L1, ZFP36L2, ZGRF1, ZHX3, ZMYND8, ZNF331, ZNF367, ZNF385D, ZNF438, ZNF704, ZNF804A, ZNF804B, ZSWIM5
Column: 41588_2026_2751_MOESM4_ESM.xlsx-Table_S23_HSC_IFNa_Active-Supplementary_Table_23_Differential_Gene_Expression_Analysis_-_IFNa-treated_MUT_vs_IFNa-treated_WT

Genes (227): ASCL1, ASCL2, ATF1, ATF2, ATF4, ATF6, ATF6B, ATF7, ATOH1, ATOH7, BACH1, BACH2, BATF3, CEBPA, CEBPB, CEBPD, CEBPE, CIC, CREB1, CREB3, CREB3L4, CREB5, CREM, CTCF, CTCFL, DBP, DMBX1, DUXA, ELF2, ELF4, ELF5, ELK4, ERF, ERG, ETS2, ETV3L, ETV5, ETV6, ETV7, FIGLA, FOS, FOSB, FOSL1, FOSL2, FOXD1, FOXI2, FOXI3, FOXK1, FOXK2, FOXL1, FOXO3, FOXO4, FOXP4, GABPA, GATA1, GATA2, GATA3, GATA4, GATA5, HAND2, HLF, HOXA9, HOXC13, IRF1, IRF2, IRF3, IRF4, IRF5, IRF7, IRF8, IRF9, IRX2, JDP2, JUN, JUNB, JUND, KLF12, KLF13, KLF3, KLF4, KLF5, KLF6, LYL1, MAFB, MAFF, MAFG, MAFK, MBD2, MECOM, MECP2, MEIS2, MEIS3, MESP1, MSC, NEUROD1, NEUROD4, NFE2, NFE2L1, NFE2L2, NFE2L3, NFIA, NFIC, NFIX, NFKB1, NFKB2, NHLH1, NHLH2, NR4A1, NR4A3, PKNOX1, PKNOX2, PPARA, PRDM4, PRDM9, RBAK, REL, RELA, REST, RFX4, RHOXF2, RHOXF2B, RUNX1, RUNX3, SMAD4, SMAD9, SNAI1, SNAI2, SNAI3, SOX4, SP3, SP5, SP6, SP7, SP8, SP9, SPI1, SPIB, SPIC, SRY, STAT1, STAT2, STAT3, STAT4, STAT5A, STAT5B, TAL1, TAL2, TBX4, TBX5, TBX6, TCF12, TCF21, TCF3, TCF4, TEF, TGIF1, TGIF2, TGIF2LX, TGIF2LY, TWIST1, XBP1, YY1, ZBED1, ZBTB18, ZBTB42, ZBTB7A, ZBTB7B, ZEB1, ZFP14, ZFP28, ZIC5, ZIM3, ZKSCAN5, ZNF132, ZNF141, ZNF157, ZNF184, ZNF189, ZNF2, ZNF223, ZNF24, ZNF26, ZNF267, ZNF296, ZNF311, ZNF317, ZNF324B, ZNF329, ZNF33A, ZNF37A, ZNF394, ZNF432, ZNF439, ZNF44, ZNF444, ZNF467, ZNF483, ZNF485, ZNF487, ZNF490, ZNF506, ZNF513, ZNF548, ZNF554, ZNF555, ZNF563, ZNF597, ZNF610, ZNF616, ZNF667, ZNF69, ZNF695, ZNF704, ZNF708, ZNF71, ZNF766, ZNF774, ZNF780A, ZNF790, ZNF8, ZNF823, ZNF860, ZNF880, ZNF891, ZNF93, ZSCAN30, ZSCAN5C
Column: 41588_2026_2751_MOESM4_ESM.xlsx-Table_S26_-_MUTvsWT_Baseline-Supplementary_Table_26_Differential_transcription_factor_motif_enrichment_analysis_between_Baseline_MUT_and_Baseline_WT_cells

Genes (679): AIRE, ALX1, ARGFX, ARID3B, ARID5A, ARNT, ARNT2, ASCL1, ASCL2, ATF1, ATF2, ATF3, ATF4, ATF6, ATF6B, ATF7, ATOH1, BACH1, BACH2, BARX1, BARX2, BATF3, BCL11B, BHLHE23, BHLHE40, BHLHE41, BMAL1, BPTF, CDC5L, CDX2, CEBPA, CEBPB, CEBPE, CEBPG, CIC, CLOCK, CPEB1, CREB1, CREB3, CREB3L1, CREB3L2, CREB3L4, CREB5, CREBL2, CREBZF, CREM, CRX, CTCF, CTCFL, CUX2, CXXC4, CXXC5, DBX1, DBX2, DDIT3, DLX1, DLX2, DLX4, DLX5, DMRT1, DMRT2, DMRTA1, DMRTB1, DNMT1, DRGX, DUX4, DUXA, E2F4, E2F6, EGR1, EGR2, EGR3, EGR4, EHF, ELF1, ELF2, ELF3, ELF4, ELF5, ELK1, ELK3, ELK4, EMX2, EN1, EN2, EPAS1, ERF, ERG, ESR1, ESR2, ESRRA, ESRRB, ESRRG, ESX1, ETS1, ETS2, ETV1, ETV2, ETV3L, ETV4, ETV5, ETV6, ETV7, EVX1, EVX2, FERD3L, FEV, FLI1, FOS, FOSB, FOSL1, FOSL2, FOXA1, FOXA2, FOXA3, FOXB1, FOXB2, FOXC1, FOXC2, FOXD2, FOXD4, FOXD4L1, FOXD4L3, FOXD4L4, FOXD4L5, FOXD4L6, FOXE1, FOXE3, FOXF1, FOXF2, FOXG1, FOXI1, FOXI2, FOXI3, FOXJ1, FOXJ2, FOXJ3, FOXK1, FOXK2, FOXL1, FOXL2, FOXM1, FOXO1, FOXO3, FOXO4, FOXP2, FOXP3, FOXQ1, FOXR2, FOXS1, GABPA, GATA1, GATA2, GATA3, GATA4, GATA5, GATA6, GBX2, GFI1, GLI1, GLI2, GLI3, GLIS2, GMEB1, GMEB2, GSC, GSC2, GTF3A, HDX, HES1, HES2, HES4, HES5, HES6, HES7, HEY1, HEY2, HEYL, HIC2, HINFP, HLF, HLX, HMG20A, HMG20B, HMGA1, HMGA2, HNF1A, HNF1B, HNF4A, HOMEZ, HOXA1, HOXA2, HOXA4, HOXA5, HOXB1, HOXB4, HOXB5, HOXB7, HOXB9, HOXC12, HOXC4, HOXC6, HOXC9, HOXD1, HOXD10, HOXD3, HOXD4, HOXD9, IKZF2, INSM1, IRF1, IRF2, IRF3, IRF4, IRF5, IRF7, IRF8, IRF9, IRX1, IRX3, IRX6, JDP2, JUN, JUNB, JUND, KDM2B, KLF1, KLF10, KLF11, KLF12, KLF13, KLF14, KLF15, KLF16, KLF17, KLF2, KLF3, KLF4, KLF5, KLF6, KLF7, KLF9, LBX1, LBX2, LHX1, LHX3, LHX4, LHX6, LHX8, LMX1B, LYL1, MAF, MAFB, MAFF, MAFG, MAFK, MAX, MAZ, MBNL2, MECOM, MECP2, MEF2A, MEF2C, MEF2D, MEIS1, MEIS3, MEOX1, MEOX2, MITF, MIXL1, MLX, MLXIP, MLXIPL, MNT, MSC, MSX1, MSX2, MTF2, MXD1, MXI1, MYC, MYCN, MYOD1, MYRF, MZF1, NFE2, NFE2L1, NFE2L2, NFE2L3, NFIC, NFIL3, NFYA, NFYB, NFYC, NHLH1, NOBOX, NPAS2, NR1D1, NR1D2, NR1H2, NR1H3, NR1H4, NR2C1, NR2C2, NR2E1, NR2F1, NR2F2, NR2F6, NR4A1, NR4A2, NR4A3, NR5A1, NR5A2, NR6A1, NRF1, NRL, ONECUT2, ONECUT3, OSR1, OSR2, OTX1, OTX2, OVOL1, PATZ1, PAX6, PAX7, PBX1, PBX3, PBX4, PHF1, PHOX2B, PITX1, PITX2, PITX3, PKNOX1, PKNOX2, PLAG1, POGK, POU1F1, POU2F1, POU2F2, POU2F3, POU3F1, POU3F2, POU3F3, POU4F1, POU4F2, POU4F3, POU5F1, POU5F1B, POU6F1, PPARA, PPARD, PRDM5, PRDM6, PRDM9, PROP1, PTF1A, RARA, RARB, RARG, RAX2, RBAK, REST, RFX1, RFX2, RFX3, RFX4, RFX5, RFX6, RFX7, RFX8, RHOXF1, RHOXF2, RHOXF2B, RORA, RORB, RREB1, RUNX1, RUNX2, RUNX3, RXRA, RXRB, RXRG, SALL4, SEBOX, SHOX2, SIX2, SIX5, SKOR1, SKOR2, SMAD4, SMAD9, SOHLH2, SOX10, SOX18, SOX5, SP1, SP2, SP3, SP4, SP5, SP6, SP7, SP8, SP9, SPDEF, SPI1, SPIB, SPIC, SPZ1, SREBF1, SREBF2, SRF, SRY, STAT1, STAT2, STAT3, STAT5A, STAT5B, TAL1, TAL2, TBPL2, TBX19, TBX2, TBX20, TBXT, TCF12, TCFL5, TET3, TFAP2A, TFCP2L1, TFDP1, TFDP2, TFDP3, TFE3, TFEB, TFEC, TGIF1, TGIF2, TGIF2LX, TGIF2LY, THAP1, THAP11, TLX2, TPRX1, TRPS1, TWIST1, UNCX, USF1, USF2, VAX1, VDR, VENTX, VSX1, VSX2, XBP1, XPA, YY1, YY2, ZBED1, ZBTB14, ZBTB17, ZBTB2, ZBTB26, ZBTB3, ZBTB33, ZBTB37, ZBTB42, ZBTB6, ZBTB7B, ZBTB7C, ZFHX2, ZFHX3, ZFP1, ZFP28, ZFP3, ZFP42, ZFP64, ZFP69, ZFP69B, ZFP82, ZFX, ZFY, ZIK1, ZIM2, ZIM3, ZKSCAN5, ZNF10, ZNF100, ZNF121, ZNF124, ZNF132, ZNF143, ZNF16, ZNF17, ZNF174, ZNF175, ZNF180, ZNF181, ZNF182, ZNF19, ZNF197, ZNF2, ZNF202, ZNF212, ZNF213, ZNF214, ZNF22, ZNF222, ZNF223, ZNF224, ZNF225, ZNF23, ZNF232, ZNF235, ZNF24, ZNF248, ZNF254, ZNF257, ZNF26, ZNF260, ZNF264, ZNF267, ZNF28, ZNF281, ZNF282, ZNF283, ZNF284, ZNF287, ZNF3, ZNF30, ZNF300, ZNF302, ZNF304, ZNF311, ZNF32, ZNF320, ZNF322, ZNF324, ZNF335, ZNF337, ZNF33A, ZNF33B, ZNF341, ZNF343, ZNF345, ZNF35, ZNF354A, ZNF354B, ZNF354C, ZNF37A, ZNF382, ZNF383, ZNF385D, ZNF394, ZNF398, ZNF41, ZNF415, ZNF418, ZNF419, ZNF425, ZNF429, ZNF431, ZNF432, ZNF433, ZNF44, ZNF440, ZNF441, ZNF443, ZNF444, ZNF449, ZNF45, ZNF454, ZNF467, ZNF468, ZNF480, ZNF484, ZNF485, ZNF486, ZNF487, ZNF490, ZNF492, ZNF496, ZNF501, ZNF502, ZNF513, ZNF519, ZNF524, ZNF527, ZNF528, ZNF529, ZNF530, ZNF534, ZNF543, ZNF547, ZNF548, ZNF550, ZNF554, ZNF555, ZNF557, ZNF558, ZNF561, ZNF563, ZNF564, ZNF566, ZNF567, ZNF570, ZNF571, ZNF580, ZNF584, ZNF585A, ZNF586, ZNF596, ZNF597, ZNF605, ZNF611, ZNF613, ZNF614, ZNF620, ZNF660, ZNF662, ZNF669, ZNF675, ZNF677, ZNF680, ZNF681, ZNF695, ZNF7, ZNF704, ZNF707, ZNF71, ZNF713, ZNF714, ZNF716, ZNF730, ZNF74, ZNF740, ZNF749, ZNF76, ZNF765, ZNF766, ZNF768, ZNF770, ZNF771, ZNF774, ZNF776, ZNF778, ZNF780A, ZNF783, ZNF784, ZNF785, ZNF786, ZNF789, ZNF79, ZNF792, ZNF799, ZNF805, ZNF816, ZNF821, ZNF823, ZNF84, ZNF846, ZNF860, ZNF875, ZNF879, ZNF880, ZNF891, ZNF90, ZNF93, ZNF98, ZSCAN1, ZSCAN22, ZSCAN23, ZSCAN30, ZSCAN4, ZSCAN5A, ZSCAN5C, ZSCAN9
Column: 41588_2026_2751_MOESM4_ESM.xlsx-Table_S27_-_Rep2_MUT_Untx-Supplementary_Table_27_Motifs_identified_in_PU_1_bound_peaks_captured_from_CUT_RUN_data_of_CALR-mutated_versus_WT_UT-7_cells

Genes (666): AHR, ALX1, ARGFX, ARID3B, ARID5A, ARNT, ARNT2, ASCL1, ASCL2, ATF1, ATF2, ATF3, ATF4, ATF6, ATF6B, ATF7, ATOH1, BACH1, BACH2, BARX1, BARX2, BATF, BATF3, BHLHE40, BHLHE41, BMAL1, CEBPA, CEBPB, CEBPD, CEBPG, CIC, CLOCK, CREB1, CREB3, CREB3L1, CREB3L2, CREB3L4, CREB5, CREBL2, CREBZF, CREM, CRX, CTCF, CTCFL, CUX2, DBP, DBX1, DBX2, DDIT3, DLX1, DLX2, DLX4, DLX5, DMRT2, DMRT3, DMRTA1, DMRTA2, DNMT1, DUX4, DUXA, E2F4, E2F6, EBF2, EBF3, EBF4, EGR1, EGR2, EGR3, EGR4, EHF, ELF1, ELF2, ELF3, ELF4, ELF5, ELK1, ELK3, ELK4, EMX2, EPAS1, ERF, ERG, ESR1, ESR2, ESRRA, ESRRB, ESRRG, ETS1, ETS2, ETV1, ETV2, ETV3L, ETV4, ETV5, ETV6, ETV7, EVX1, EVX2, FERD3L, FEV, FLI1, FOS, FOSB, FOSL1, FOSL2, FOXA1, FOXA2, FOXA3, FOXB1, FOXB2, FOXC1, FOXC2, FOXD1, FOXD2, FOXD4, FOXD4L1, FOXD4L3, FOXD4L4, FOXD4L5, FOXD4L6, FOXE1, FOXE3, FOXF1, FOXF2, FOXG1, FOXI1, FOXI2, FOXI3, FOXJ1, FOXJ2, FOXJ3, FOXK1, FOXK2, FOXL1, FOXL2, FOXM1, FOXO1, FOXO3, FOXO4, FOXO6, FOXP1, FOXP2, FOXR2, FOXS1, GABPA, GATA1, GATA2, GATA3, GATA4, GATA5, GCM2, GLI2, GLI3, GLI4, GLIS1, GSC, GSC2, GSX2, GTF3A, HES1, HES2, HES4, HES5, HES6, HES7, HEY1, HEY2, HEYL, HHEX, HIC2, HIF1A, HINFP, HLF, HLX, HMBOX1, HMG20A, HMG20B, HMGA1, HMGA2, HNF1A, HNF1B, HOMEZ, HOXA1, HOXA2, HOXA4, HOXA5, HOXB1, HOXB2, HOXB4, HOXB5, HOXB6, HOXB7, HOXB8, HOXB9, HOXC12, HOXC4, HOXC6, HOXC8, HOXC9, HOXD1, HOXD10, HOXD11, HOXD3, HOXD4, HOXD8, HOXD9, IKZF2, IKZF3, INSM1, IRF1, IRF2, IRF3, IRF4, IRF5, IRF7, IRF8, IRF9, IRX1, IRX3, IRX6, JDP2, JUN, JUNB, JUND, KLF1, KLF10, KLF11, KLF12, KLF13, KLF14, KLF15, KLF16, KLF17, KLF2, KLF3, KLF4, KLF5, KLF6, KLF7, KLF9, LHX1, LHX3, LHX5, LHX6, LIN28B, LMX1A, LMX1B, LYL1, MAF, MAFA, MAFB, MAFF, MAFG, MAFK, MAX, MAZ, MBNL2, MECOM, MECP2, MEF2A, MEF2C, MEF2D, MEIS2, MEIS3, MEOX1, MEOX2, MGA, MITF, MIXL1, MLX, MLXIP, MLXIPL, MNT, MSC, MSGN1, MTF2, MXD1, MXI1, MYC, MYCN, MYNN, MYOD1, MYRF, MZF1, NFE2, NFE2L1, NFE2L2, NFE2L3, NFIA, NFIB, NFIC, NFIL3, NFIX, NFYA, NFYB, NFYC, NHLH1, NHLH2, NPAS2, NR1D1, NR1D2, NR1H2, NR1H3, NR1H4, NR2C1, NR2C2, NR2E1, NR2F1, NR2F2, NR2F6, NR4A1, NR4A2, NR4A3, NR5A1, NR5A2, NR6A1, NRF1, NRL, ONECUT2, ONECUT3, OSR1, OSR2, OTX2, PATZ1, PAX1, PAX5, PAX6, PAX7, PAX9, PBX4, PHOX2B, PITX1, PITX2, PITX3, PKNOX1, PKNOX2, PLAG1, POGK, POU1F1, POU2F1, POU2F2, POU2F3, POU3F1, POU3F2, POU3F3, POU4F1, POU4F2, POU4F3, POU5F1, PPARA, PPARD, PRDM1, PRDM5, PRDM6, PRDM9, PROP1, PRRX2, PTF1A, RARA, RARB, RARG, RBAK, RFX1, RFX2, RFX3, RFX4, RFX5, RFX6, RFX7, RFX8, RHOXF1, RHOXF2, RHOXF2B, RORA, RORB, RREB1, RUNX1, RUNX2, RUNX3, RXRA, RXRB, RXRG, SALL4, SEBOX, SHOX, SIX1, SIX2, SIX3, SIX5, SIX6, SKOR1, SKOR2, SMAD4, SMAD9, SOHLH2, SOX5, SP1, SP2, SP3, SP4, SP5, SP6, SP7, SP8, SP9, SPDEF, SPI1, SPIB, SPIC, SPZ1, SREBF1, SREBF2, SRF, STAT1, STAT2, STAT3, STAT5A, TAL1, TAL2, TBPL2, TBX19, TBX2, TBX20, TBX3, TBXT, TCF12, TCFL5, TFAP2A, TFCP2L1, TFDP1, TFDP2, TFDP3, TFE3, TFEB, TFEC, TGIF1, TGIF2, TGIF2LX, TGIF2LY, THAP1, THAP11, TLX2, TOPORS, TP53, TP73, TPRX1, TRPS1, UNCX, USF1, USF2, VAX1, VDR, VENTX, XBP1, XPA, YY1, ZBTB14, ZBTB17, ZBTB2, ZBTB26, ZBTB3, ZBTB33, ZBTB37, ZBTB42, ZBTB6, ZBTB7B, ZBTB7C, ZFHX2, ZFP28, ZFP42, ZFP64, ZFP69, ZFP69B, ZFP82, ZFX, ZFY, ZIK1, ZIM2, ZIM3, ZKSCAN5, ZNF10, ZNF100, ZNF121, ZNF124, ZNF132, ZNF141, ZNF143, ZNF17, ZNF174, ZNF175, ZNF180, ZNF181, ZNF182, ZNF184, ZNF189, ZNF19, ZNF197, ZNF2, ZNF202, ZNF212, ZNF213, ZNF22, ZNF222, ZNF223, ZNF224, ZNF225, ZNF23, ZNF232, ZNF235, ZNF24, ZNF257, ZNF26, ZNF260, ZNF264, ZNF267, ZNF273, ZNF28, ZNF281, ZNF282, ZNF283, ZNF284, ZNF287, ZNF3, ZNF30, ZNF300, ZNF302, ZNF304, ZNF311, ZNF32, ZNF320, ZNF322, ZNF324, ZNF334, ZNF335, ZNF337, ZNF33A, ZNF33B, ZNF341, ZNF343, ZNF345, ZNF354A, ZNF354B, ZNF354C, ZNF37A, ZNF382, ZNF383, ZNF394, ZNF398, ZNF41, ZNF415, ZNF418, ZNF419, ZNF425, ZNF429, ZNF431, ZNF432, ZNF433, ZNF436, ZNF44, ZNF440, ZNF441, ZNF443, ZNF444, ZNF449, ZNF454, ZNF467, ZNF468, ZNF480, ZNF484, ZNF485, ZNF486, ZNF487, ZNF490, ZNF492, ZNF496, ZNF501, ZNF513, ZNF519, ZNF524, ZNF527, ZNF528, ZNF529, ZNF530, ZNF534, ZNF543, ZNF548, ZNF550, ZNF554, ZNF558, ZNF563, ZNF564, ZNF566, ZNF567, ZNF570, ZNF571, ZNF574, ZNF580, ZNF587, ZNF596, ZNF597, ZNF605, ZNF611, ZNF613, ZNF614, ZNF619, ZNF620, ZNF621, ZNF649, ZNF660, ZNF662, ZNF669, ZNF675, ZNF677, ZNF680, ZNF681, ZNF682, ZNF695, ZNF7, ZNF704, ZNF705G, ZNF707, ZNF71, ZNF713, ZNF714, ZNF716, ZNF730, ZNF74, ZNF740, ZNF749, ZNF76, ZNF765, ZNF766, ZNF768, ZNF770, ZNF771, ZNF774, ZNF776, ZNF778, ZNF780A, ZNF783, ZNF784, ZNF785, ZNF786, ZNF789, ZNF79, ZNF799, ZNF805, ZNF816, ZNF821, ZNF823, ZNF84, ZNF860, ZNF875, ZNF879, ZNF880, ZNF891, ZNF90, ZNF93, ZNF98, ZSCAN1, ZSCAN22, ZSCAN23, ZSCAN30, ZSCAN5A, ZSCAN5C, ZSCAN9
Column: 41588_2026_2751_MOESM4_ESM.xlsx-Table_S27-_Rep1_MUT_Tx-Supplementary_Table_27_Motifs_identified_in_PU_1_bound_peaks_captured_from_CUT_RUN_data_of_CALR-mutated_versus_WT_UT-7_cells

Paper: PMC13754601 (part 16 of 19)
